Paper: PMC12741382
Source: Rummagene, which extracts columns of genes from supplementary tables. Genes are given as human symbols even where the study used another organism, and not in the table's order.

Column: main.nxml-Table_4-Target_gene
Genes (7): GPX4 EIF2AK4 SCD FDX1 PMEPA1 DVL2 SENP3
